Paper: PMC10799779
Gene lists read by software from the paper's tables and supplementary files (Rummagene). Names were converted to human gene symbols, whatever the organism studied; row order is not kept.

Column: 12015_2023_Article_10627.nxml-Table_1-Nearest_genes
Genes (18): AOPEP, CHEK2, DENND1A, ERBB4, FSHB, FSHR, GYS2, HMGA2, INSR, KRR1, MAPRE1, MYO10, PLGRKT, RAD50, THADA, TOX3, YAP1, ZBTB16
